Source: Rummagene, which extracts columns of genes from supplementary tables. Genes are given as human symbols even where the study used another organism, and not in the table's order.

Genes (1756): A1BG A2M ABAT ABCB6 ABCB9 ABHD16B ABI3BP ACAA2 ACADM ACADSB ACADVL ACAN ACAT1 ACE ACLY ACO1 ACO2 ACOT2 ACOX1 ACP1 ACP5 ACSF3 ACSL3 ACSL5 ACTA2 ACTB ACTBL2 ACTC1 ACTG1 ACTN1 ACTN4 ACTR1A ACTR1B ACTR2 ACTR3 ACY1 ADA2 ADAM10 ADAMDEC1 ADAMTS13 ADAMTSL2 ADAMTSL4 ADGRE5 ADGRF5 ADGRG6 ADGRL4 ADH1B ADH4 ADIPOQ AEBP1 AFG3L2 AFM AGMAT AGR3 AGRN AGT AHCY AHNAK AHSG AK1 AK3 AK4 AKAP12 AKAP13 AKR1C1 AKR1C3 AKR1C4 AKR7A2 ALAD ALB ALCAM ALDH16A1 ALDH18A1 ALDH1A1 ALDH1B1 ALDH2 ALDH3A2 ALDH4A1 ALDH9A1 ALDOA ALDOB ALDOC ALMS1 ALOX12 ALOX12B ALYREF AMBP AMPH AMY1B AMY2A ANG ANGPTL3 ANGPTL6 ANGPTL8 ANKRD13B ANKRD26 ANO6 ANPEP ANTXR1 ANTXR2 ANXA1 ANXA2 ANXA4 ANXA5 ANXA6 AOC3 AP2A1 AP2A2 AP2M1 AP3M2 APCS APEH APLP1 APMAP APOA1 APOA2 APOA4 APOA5 APOB APOBR APOC1 APOC2 APOC3 APOC4 APOD APOE APOF APOH APOL1 APOL3 APOL4 APOM APP AQP1 AQR ARCN1 ARF3 ARF4 ARF6 ARFIP1 ARG1 ARHGAP8 ARHGDIA ARHGDIB ARL6IP5 ARMH4 ARPC1B ARPC2 ARPC3 ARPC4 ARPC5 ARRDC1 ARSB ASGR1 ASGR2 ASL ASPH ASPN ASPRV1 ASS1 ATAD3B ATAD3C ATF6 ATF6B ATG3 ATP1A1 ATP1A2 ATP1B1 ATP1B3 ATP2A2 ATP2A3 ATP2B4 ATP5F1A ATP5F1B ATP5F1C ATP5F1D ATP5IF1 ATP5ME ATP5MF ATP5MG ATP5MK ATP5PB ATP5PD ATP5PF ATP5PO ATP6AP1 ATP6V0A1 ATRN AZGP1 B2M B3GALNT1 B3GNT2 B4GALT1 B4GALT4 BAG4 BANF1 BASP1 BAZ1A BCAM BCAP31 BCHE BGN BIN2 BLMH BLVRB BMP1 BOP1 BPIFA1 BPIFB1 BPNT2 BRD9 BSG BST1 BTD C16orf54 C1QA C1QB C1QBP C1QC C1QTNF3 C1QTNF9 C1R C1RL C1S C1orf56 C2 C3 C3orf85 C4A C4B C4BPA C4BPB C5 C6 C6orf120 C7 C8A C8B C8G C9 CA1 CA2 CA6 CACNA2D1 CADM1 CALCOCO1 CALCRL CALM1 CALML3 CALML5 CALR CALU CAMK2D CAMP CANX CAP1 CAPN1 CAPN2 CAPNS1 CAPRIN1 CAPZA1 CAPZA2 CAPZB CARD9 CARHSP1 CASP14 CAT CAVIN2 CBLN4 CCDC126 CCDC180 CCDC88C CCL14 CCL24 CCL5 CCT2 CCT3 CCT4 CCT5 CCT6A CCT7 CCT8 CD109 CD14 CD163 CD209 CD226 CD247 CD248 CD34 CD36 CD3E CD44 CD47 CD48 CD55 CD59 CD5L CD81 CD84 CD8A CD93 CD99 CD99L2 CDC42 CDC5L CDH1 CDH13 CDH19 CDH2 CDH23 CDH5 CDH6 CDHR2 CDHR5 CDK5RAP2 CDSN CELSR1 CEMIP CERS2 CES1 CES2 CETP CFB CFD CFH CFHR1 CFHR2 CFHR3 CFHR4 CFHR5 CFI CFL1 CFP CGNL1 CHCHD3 CHGA CHGB CHID1 CHL1 CHMP4C CHST10 CHST12 CHST15 CHST3 CHST9 CILP CISD2 CKAP4 CKM CLC CLCN6 CLEC1B CLEC3B CLEC4M CLIC1 CLIC4 CLINT1 CLPSL1 CLSTN1 CLTA CLTC CLU CMTM5 CMTM6 CNDP1 CNGB3 CNN2 CNP CNPY3 CNTN1 CNTN3 CNTN4 COA3 COG4 COL12A1 COL14A1 COL18A1 COL1A1 COL1A2 COL28A1 COL3A1 COL4A2 COL6A1 COL6A2 COL6A3 COL6A6 COLEC10 COLEC11 COMP COPA COPB1 COPB2 COPS4 COPZ1 CORO1A COX4I1 COX5A COX5B COX6C COX7A2 COXFA4 CP CPA4 CPA6 CPB2 CPN1 CPN2 CPNE3 CPOX CPQ CPVL CR1 CR2 CREG1 CRHBP CRIP1 CRISP3 CRP CRTAC1 CRYZ CS CSF1 CSF1R CSPG4 CSRP1 CST3 CST4 CST6 CSTA CSTB CTBS CTCFL CTNNB1 CTNND1 CTRB1 CTRC CTSA CTSB CTSC CTSD CTSF CTSG CTSL CTSV CTTN CX3CL1 CXADR CXCL12 CYB5A CYB5B CYB5R3 CYBB CYC1 CYCS CYFIP1 CYP51A1 DAD1 DAG1 DAPL1 DBH DCD DCN DCTN1 DCTN2 DCTN3 DCXR DDOST DDX17 DDX21 DDX39A DDX39B DDX46 DDX5 DECR1 DEFA1 DERA DHCR24 DHCR7 DHRS2 DHX9 DKK3 DLAT DLD DLST DMBT1 DMKN DNAH9 DNAJB11 DNAJC3 DNM2 DOCK5 DPEP2 DPM1 DPM3 DPP4 DPYSL2 DSC1 DSC2 DSC3 DSG1 DSG2 DSP DYNLL2 ECE1 ECH1 ECHS1 ECI1 ECM1 ECM2 EEF1A1 EEF1B2 EEF1D EEF1G EEF2 EFEMP1 EFEMP2 EFTUD2 EHD1 EHD3 EIF2S1 EIF2S3 EIF4A1 EIF4A3 EIF5A EIF6 ELAVL1 EMC7 EMILIN1 EMILIN2 ENG ENO1 ENPEP ENPP1 ENPP2 ENTPD5 ENTPD6 EPB41 EPB42 EPHX1 EPPK1 EPYC ERAP1 ERAP2 ERH ERLIN1 ERO1A ERP29 ERP44 ESAM ESD ETFA ETFB EXT1 EXT2 EXTL2 EZR F10 F11 F11R F12 F13A1 F13B F2 F5 F7 F8 F9 FABP1 FABP4 FABP5 FAH FAM110D FAM151A FAM20C FAM229A FAM3C FAM50A FAP FASN FAT1 FAT3 FAT4 FAU FBL FBLN1 FBLN5 FBLN7 FBN1 FCAMR FCER1G FCGBP FCGR2A FCGR3A FCGR3B FCMR FCN1 FCN2 FCN3 FCRL5 FDFT1 FDXR FERMT3 FETUB FGA FGB FGFBP2 FGFR1 FGG FGL1 FHL1 FKBP10 FKBP1A FKBP2 FKBP3 FLG FLG2 FLNA FLOT1 FLOT2 FLT4 FMOD FN1 FOLH1 FRAS1 FREM2 FRMPD1 FSCN1 FSTL1 FTCD FUCA1 FUCA2 FUS FYB1 G3BP1 G6PD GALC GALE GALNT15 GALNT2 GANAB GAPDH GAS6 GC GCKR GCLC GDF2 GDI2 GET3 GGCT GGH GHRL GLA GLG1 GLIPR2 GLOD4 GLRX GLS GLUD1 GNA11 GNA13 GNAI2 GNAI3 GNAQ GNAS GNAT3 GNAZ GNB1 GNB2 GNB4 GNG11 GNG12 GNG5 GNPTG GOLGA3 GOLM1 GOLM2 GOT1 GOT2 GP1BA GP1BB GP5 GP9 GPC1 GPC4 GPI GPLD1 GPNMB GPSM1 GPT2 GPX1 GPX3 GRB2 GRIP1 GRPEL1 GRXCR2 GSDMA GSN GSPT1 GSR GSTO1 GSTP1 GTPBP4 GUCA2A GUCY1B1 GYPC H1-0 H1-2 H1-4 H1-5 H2AC20 H2AC21 H2AC4 H2AZ1 H2BC11 H2BC12 H3-7 H3C1 H4C1 H6PD HABP2 HADH HADHA HADHB HAL HARS1 HBB HBD HBG1 HBG2 HBQ1 HBZ HCLS1 HEATR3 HEG1 HEXB HFE HGFAC HLA-A HLA-B HLA-C HLA-DRB1 HLA-DRB5 HM13 HMCN1 HMCN2 HMGB2 HMOX2 HNRNPA0 HNRNPA1 HNRNPA1L3 HNRNPA2B1 HNRNPA3 HNRNPAB HNRNPC HNRNPCL2 HNRNPCL3 HNRNPD HNRNPDL HNRNPH1 HNRNPH3 HNRNPK HNRNPL HNRNPM HNRNPR HNRNPU HOXA11 HP HPR HPRT1 HPSE HPX HRG HRNR HSD17B10 HSD17B11 HSD17B12 HSD17B4 HSP90AA1 HSP90AB1 HSP90B1 HSPA13 HSPA14 HSPA1A HSPA1L HSPA5 HSPA8 HSPA9 HSPB1 HSPD1 HSPE1 HSPG2 HTRA1 HYAL1 HYI HYOU1 ICA1 ICAM1 ICAM2 ICAM3 ICOSLG IDH1 IDH2 IFIT1 IFIT2 IFITM2 IFT52 IFTAP IGF1 IGF2 IGF2BP1 IGF2R IGFALS IGFBP1 IGFBP2 IGFBP3 IGFBP4 IGFBP5 IGFBP6 IGFBP7 IGLL1 IGLL5 IHH IKBIP IL1RAP IL6ST IL7R ILF2 ILF3 ILK IMMT IMPA1 ING2 INHBC INHBE IPO7 IQGAP1 IQGAP2 ISLR ITGA1 ITGA11 ITGA2 ITGA2B ITGA4 ITGA5 ITGA6 ITGA7 ITGAD ITGAL ITGAM ITGAV ITGB1 ITGB2 ITGB3 ITIH1 ITIH2 ITIH3 ITIH4 ITLN1 IVD JAM3 JCHAIN JUP KCTD12 KHDRBS1 KHSRP KIAA0513 KIAA1549 KIAA1614 KIT KLK7 KLKB1 KNG1 KPLCE KPNA1 KPNB1 KRAS KRT1 KRT10 KRT13 KRT14 KRT16 KRT17 KRT18 KRT19 KRT2 KRT23 KRT3 KRT36 KRT4 KRT5 KRT6A KRT6B KRT6C KRT71 KRT72 KRT76 KRT77 KRT78 KRT8 KRT80 KRT86 KRT9 KRTDAP KTN1 L1CAM L2HGDH LACRT LAMA2 LAMA4 LAMB1 LAMB2 LAMC1 LAMP1 LAMP2 LAP3 LASP1 LBP LBR LCAT LCN1 LCN2 LCP1 LCP2 LDHA LDHB LDLR LECT2 LEP LGALS1 LGALS3 LGALS3BP LGALS7 LGALSL LILRA3 LIMA1 LIMS1 LIPA LIPC LITAF LMAN1 LMAN2 LMNA LMNB1 LMNB2 LMTK2 LOC102723407 LONP1 LPA LPL LRG1 LRP1 LRP1B LRPPRC LRRC25 LRRC59 LRRN4 LRTM3 LST1 LTA4H LTBP1 LTBP2 LTF LUM LY6G6F LY96 LYN LYPLA1 LYVE1 LYZ MACROH2A1 MACROH2A2 MADCAM1 MAMDC2 MAN1A1 MAN1A2 MAN1B1 MAN1C1 MAN2A1 MAN2A2 MAOB MAP3K11 MAPRE1 MAPRE2 MARCKS MARCKSL1 MARCO MASP1 MASP2 MATN2 MATR3 MB MBL2 MCAM MDH1 MDH2 MEFV MEGF8 MET MFAP4 MFGE8 MGAT1 MGAT3 MGAT5 MGP MIA3 MINPP1 MIOX MMP14 MMP19 MMP2 MMP3 MMP9 MMRN1 MMRN2 MOGS MPIG6B MPP1 MRC1 MRPL1 MRPL12 MRPL19 MRPL33 MRPL38 MRPS22 MRPS23 MS4A1 MSANTD5 MSN MST1 MT-CO2 MTCH2 MTDH MTHFD1 MTHFD2 MTPN MTTP MTX2 MUC1 MUC16 MUC2 MUC5B MUCL1 MXRA5 MYADM MYCT1 MYDGF MYH7 MYH9 MYL12B MYL6 MYL6B MYL9 MYO15B MYO1C MYO1G MYOC NACA NAGLU NANP NAP1L1 NAP1L4 NAPA NCAM1 NCCRP1 NCKAP1L NDNF NDST1 NDUFA13 NDUFA5 NDUFB10 NDUFB3 NDUFC1 NDUFC2 NEGR1 NELL2 NEO1 NEU1 NHERF1 NHERF2 NID1 NID2 NIF3L1 NIPSNAP1 NME1 NNT NOC2L NOMO3 NONO NOP56 NOP58 NOTCH2 NOTCH3 NPM1 NPNT NQO1 NRAS NRDC NRP1 NRP2 NSD1 NSMF NT5E NTS NUCB1 NUCLEOLIN NUDT21 NUTF2 OAF OCIAD1 OGN OIT3 OLFM1 OLFM2 OLFML3 OMD OPRPN ORM1 ORM2 OTC P2RY13 P4HB PA2G4 PABPC1 PABPC4 PACSIN2 PAICS PAM PAPOLA PARK7 PARP1 PARVB PC PCBP1 PCBP2 PCDH1 PCDH12 PCDH18 PCK2 PCNA PCOLCE PCOLCE2 PCSK6 PCSK9 PCYOX1 PDCD6 PDCD6IP PDE4DIP PDHB PDIA3 PDIA4 PDIA6 PDLIM1 PDS5B PDZK1IP1 PEBP1 PEBP4 PECAM1 PEF1 PEPD PES1 PF4 PFKL PFKM PFKP PFN1 PGAM1 PGD PGK1 PGLYRP2 PGM1 PGRMC1 PHB1 PHB2 PHGDH PI16 PIEZO2 PIGR PIP PIP4K2A PIWIL2 PKD1 PKHD1L1 PKM PKP1 PLA2G7 PLEC PLEK PLEKHG3 PLG PLIN3 PLOD1 PLP2 PLS1 PLSCR3 PLTP PLXDC1 PLXDC2 PLXNA4 PLXNB1 PM20D1 PMEL PMFBP1 PMS1 PNN PNP PODN PODXL POF1B POMGNT1 PON1 PON2 PON3 POR POSTN POU4F1 PPBP PPIA PPIB PPIC PPL PPP1CA PPP2R1A PRAP1 PRCP PRDX1 PRDX2 PRDX3 PRDX4 PRDX5 PRDX6 PRG2 PRG4 PRICKLE1 PRKACA PRKAR1A PRKCSH PRKDC PROC PROCA1 PROCR PROS1 PROZ PRPF19 PRPS1 PRPS1L1 PRR4 PRSS3 PRTN3 PRXL2A PSAP PSMA1 PSMA2 PSMA3 PSMA4 PSMA5 PSMA6 PSMA7 PSMB1 PSMB2 PSMB4 PSMB5 PSMB6 PSMB7 PSMC2 PSMD11 PSME1 PTBP1 PTGDS PTGES3 PTGS1 PTMA PTPN12 PTPRA PTPRB PTPRC PTPRCAP PTPRF PTPRG PTPRJ PTPRM PTPRS PTPRZ1 PTX3 PVR PYCR1 PYCR2 PYGL PYGM PYROXD2 PZP QARS1 QPCT QSOX1 R3HDM1 RAB10 RAB11A RAB14 RAB18 RAB1A RAB1B RAB21 RAB27B RAB2A RAB32 RAB35 RAB43 RAB5A RAB5C RAB6A RAB6B RAB7A RAB8A RAB8B RAC1 RAC2 RACK1 RALA RALB RALGAPB RALY RAN RANGAP1 RAP1A RAP1B RAP2A RAP2B RARRES2 RASA3 RASSF5 RBBP4 RBBP9 RBM8A RBMX RBP4 RCC1 RCN1 RCSD1 RDH11 RDX REEP5 REEP6 REG1A RELN RGS18 RHCE RHOA RHOC RHOG RMDN3 RNASE1 RNASE4 ROBO4 ROCK2 ROR1 RPL10A RPL11 RPL12 RPL13 RPL13A RPL14 RPL15 RPL17 RPL18 RPL19 RPL21 RPL22 RPL23 RPL23A RPL24 RPL26 RPL27 RPL27A RPL29 RPL3 RPL30 RPL31 RPL34 RPL35 RPL35A RPL36 RPL38 RPL4 RPL5 RPL6 RPL7 RPL7A RPL8 RPL9 RPLP0 RPLP1 RPLP2 RPN1 RPN2 RPS10 RPS11 RPS12 RPS13 RPS14 RPS15A RPS16 RPS17 RPS18 RPS19 RPS2 RPS20 RPS21 RPS24 RPS25 RPS26 RPS27 RPS28 RPS3 RPS3A RPS4X RPS6 RPS7 RPS8 RPS9 RPSA RPSA2 RRAS RRBP1 RSL1D1 RSU1 RTN3 RTN4 RUVBL1 RWDD1 S100A11 S100A12 S100A14 S100A16 S100A4 S100A6 S100A7 S100A8 S100A9 S1PR5 SAA1 SAA2 SAA4 SACM1L SAE1 SAFB2 SAP18 SAR1A SBSN SCAMP2 SCD SCGB1A1 SCGB1D1 SCGB2A1 SCGB3A1 SCO1 SCP2 SDC4 SDCBP SDF4 SEC22B SEC61A1 SEC61B SECTM1 SELE SELENBP1 SELENOP SELL SELP SELPLG SEMA3F SEMA3G SEMA4B SEPTIN2 SEPTIN6 SEPTIN7 SERPINA1 SERPINA10 SERPINA11 SERPINA12 SERPINA3 SERPINA4 SERPINA5 SERPINA6 SERPINA7 SERPINB1 SERPINB12 SERPINB3 SERPINB8 SERPINC1 SERPIND1 SERPINF1 SERPINF2 SERPING1 SERPINH1 SETSIP SEZ6L SEZ6L2 SF3B1 SFN SFPQ SFTPA2 SFTPD SFXN1 SH3BGRL3 SHBG SHH SHMT2 SIRPA SKAP2 SKP1 SLC16A1 SLC16A3 SLC22A10 SLC22A23 SLC25A1 SLC25A10 SLC25A13 SLC25A3 SLC25A5 SLC25A6 SLC29A1 SLC2A1 SLC2A3 SLC38A10 SLC38A2 SLC39A14 SLC3A2 SLC43A3 SLC44A2 SLC4A1 SLC7A1 SLC7A5 SLIRP SMIM1 SMU1 SNAP23 SNCA SND1 SNED1 SNRNP70 SNRPB2 SNRPD2 SNRPD3 SNRPE SNTB1 SOD2 SOD3 SORD SORT1 SPARC SPARCL1 SPATA17 SPATA22 SPCS3 SPESP1 SPN SPON1 SPP1 SPP2 SPTA1 SPTAN1 SPTB SPTBN1 SPTBN4 SQOR SRC SRGN SRPRB SRPX SRSF1 SRSF2 SRSF3 SRSF4 SRSF6 SRSF7 SRSF9 SSBP1 SSC5D SSR1 SSR4 SSRP1 ST13 ST3GAL1 ST3GAL6 ST6GALNAC1 ST8SIA4 ST8SIA5 STAB1 STAB2 STATH STEAP3 STIP1 STOM STOML2 STT3A STX11 STX4 STX7 STXBP2 STXBP3 STXBP5 SUB1 SUCLG2 SULT1A1 SULT1A3 SUPT16H SUSD5 SVEP1 SYNCRIP SYTL4 TAGLN2 TALDO1 TARDBP TBXAS1 TCP1 TECR TF TFG TFPI TFRC TG TGFBI TGFBR3 TGM1 TGM2 TGM3 TGOLN2 THBS1 THBS2 THBS3 THBS4 THSD1 TIE1 TIMD4 TIMP1 TIMP2 TKT TLN1 TM9SF4 TMED10 TMED2 TMED4 TMED5 TMED7 TMED9 TMEM109 TMEM123 TMEM200C TMEM212 TMEM43 TMEM97 TMPO TMSB4X TMX1 TNC TNN TNXB TOLLIP TOMM22 TOMM5 TOP1 TPD52L2 TPI1 TPM1 TPM2 TPM3 TPM4 TPP1 TPTE2 TRA2B TRAP1 TREML1 TRHDE TRIM71 TRIO TRMT10C TSKU TSN TSPAN3 TSPAN9 TTC21A TTC21B TTLL8 TTN TTR TUBA1B TUBA4A TUBA4B TUBA8 TUBB TUBB1 TUBB4B TUFM TXN TXNDC12 TXNDC15 TXNDC5 U2AF2 UBB UBE2H UBE2N UBE2O UBR4 UGDH UGGT1 UGP2 UMOD UNC13C UPF1 UQCRC1 UQCRC2 UQCRQ USO1 USP15 VAMP2 VAMP5 VAMP8 VAPA VASN VASP VAT1 VCAM1 VCAN VCL VCP VDAC1 VDAC2 VDAC3 VGF VIL1 VNN1 VTN VWA5A VWF WARS1 WASF2 WDR1 WDR36 WRAP73 XPNPEP2 XRCC5 XRCC6 YBX1 YES1 YWHAB YWHAE YWHAG YWHAH YWHAQ YWHAZ ZG16 ZG16B ZMYND15 ZNF280C ZSWIM9 ZYX
Column: JEX2-5-e70180-s001.xlsx-isolation_pivot_data-Gene_Name

Paper: PMC13525868
